Paper: PMC9745484 (part 16 of 24)
Source: Rummagene, which extracts columns of genes from supplementary tables. Genes are given as human symbols even where the study used another organism, and not in the table's order.

Column: JCSM-13-3106-s001.xlsx-Sheet1-cluster_9
Caption: and DLK1 and inhibitors of cell cycle (CDKN1C) implicating a satellite‐like cell population (Table **S2**)  Table S2. Enrichment of snSeq clusters  Click here for additional data file
Genes (1902): A2M, AAK1, ABAT, ABCA3, ABCA5, ABCB1, ABCG1, ABHD5, ABLIM2, ABLIM3, ABRAXAS1, ABTB2, ACACB, ACAP3, ACAT2, ACOT7, ACOT9, ACSL3, ACSL6, ACSM6, ACSS3, ACTA2, ACTC1, ACTL6B, ACTN1, ACTN2, ACVR1, ACYP2, ADAM11, ADAM22, ADAM23, ADAMTS18, ADAMTS19, ADAMTS5, ADAMTS6, ADAMTSL1, ADARB2, ADCY1, ADCY5, ADCY8, ADCYAP1, ADD2, ADGRA2, ADGRB3, ADGRG1, ADGRL3, ADGRV1, ADRA1A, AFDN, AFF3, AGAP1, AGBL4, AGPAT4, AGPS, AGTPBP1, AIG1, AIMP1, AJAP1, AK5, AKAP17A, AKAP6, AKAP7, AKNAD1, AKR1D1, ALCAM, ALKBH2, AMER2, AMN1, AMOTL1, AMPH, ANGPTL1, ANK1, ANK2, ANK3, ANKH, ANKRD36, ANKRD36B, ANKRD36C, ANKRD44, ANKRD55, ANKS1B, ANO3, ANO4, ANO5, ANO8, ANP32B, ANXA4, ANXA6, ANXA7, AP1S2, AP1S3, AP3B2, APBA1, APBA2, APBB1, APBB2, APC, APC2, APLP1, APLP2, AR, ARFGEF3, ARG2, ARHGAP20, ARHGAP28, ARHGAP31, ARHGAP33, ARHGAP44, ARHGEF3, ARHGEF4, ARID2, ARID4A, ARL4A, ARL4C, ARPP21, ARRB1, ASAP2, ASB5, ASIC1, ASIC2, ASPH, ASPM, ASRGL1, ASTN1, ASXL3, ATCAY, ATF7, ATG10, ATL1, ATL3, ATP11A, ATP13A2, ATP1A3, ATP1B1, ATP1B3, ATP2A2, ATP2B2, ATP6V0A1, ATP6V0B, ATP6V0C, ATP6V0E2, ATP6V1F, ATP8A1, ATP8A2, ATP8B1, ATP9A, ATRNL1, AXL, B3GAT1, B3GAT2, B3GNT5, B4GALNT4, B4GALT6, BAALC, BACH2, BAG2, BAIAP3, BASP1, BBLN, BBS7, BCAP29, BCHE, BCKDHB, BCL11A, BCL11B, BCL7A, BDNF, BEND6, BEST3, BEX1, BEX2, BEX3, BICDL1, BMAL2, BMP1, BMPR1A, BRINP2, BRINP3, BRSK1, BRSK2, BSCL2, BSN, BTBD8, C1QTNF4, C1orf198, C21orf58, C2CD5, C2orf80, C9orf72, CA10, CAB39L, CACNA1A, CACNA1B, CACNA1C, CACNA1D, CACNA1E, CACNA2D1, CACNA2D2, CACNB4, CACNG2, CACNG4, CACNG7, CACYBP, CADM1, CADM2, CADM3, CADPS, CADPS2, CALCRL, CALM1, CALM2, CALM3, CALN1, CALU, CALY, CAMK2B, CAMK2D, CAMK2N1, CAMK4, CAMTA1, CAP2, CAPRIN2, CAPS2, CARD8, CARMIL3, CASKIN1, CASQ2, CAST, CASZ1, CBFA2T3, CBR4, CCBE1, CCDC112, CCDC146, CCDC150, CCDC30, CCDC81, CCDC82, CCDC85A, CCDC88A, CCDC88C, CCDC92, CCN1, CCP110, CCSAP, CCSER1, CD164, CD200, CD24, CD47, CD63, CDC42SE1, CDH10, CDH12, CDH13, CDH18, CDH2, CDH4, CDH8, CDK5R1, CDKL2, CDKL5, CDKN2D, CDR2, CDS1, CELF3, CELF4, CELF5, CELSR3, CENPC, CENPF, CENPP, CENPV, CEP126, CEP15, CEP170, CERS6, CFAP161, CFI, CFL2, CFLAR, CHCHD6, CHD2, CHD5, CHGB, CHL1, CHN1, CHRM2, CHRM3, CHRNA1, CHST11, CHST8, CHSY1, CHTF18, CIT, CKB, CLASP2, CLEC2D, CLEC2L, CLINT1, CLIP2, CLIP4, CLMP, CLSTN3, CLVS1, CLVS2, CMIP, CMSS1, CNKSR2, CNNM1, CNR1, CNTN1, CNTN3, CNTN4, CNTN5, CNTN6, CNTNAP1, CNTNAP2, CNTNAP4, CNTNAP5, COBL, COL11A2, COL14A1, COL18A1, COL19A1, COL2A1, COL4A5, COL6A1, COL9A1, COL9A2, COLGALT2, COX5B, COX6A1, COX6B1, COX7C, COX8A, COXFA4, CPB2, CPE, CPEB2, CPEB3, CPEB4, CPLX1, CPLX2, CPNE4, CPQ, CPXM1, CRABP1, CREB3L2, CREB5, CREBL2, CRIM1, CRIP2, CRTAC1, CSAD, CSMD1, CSMD2, CSMD3, CSRNP3, CTDSP2, CTHRC1, CTIF, CTNNA2, CTNND2, CTTNBP2, CUX2, CXADR, CXXC4, CYB5D2, CYFIP2, CYP4X1, CYRIA, CYRIB, CYSTM1, CYTH3, CYYR1, D2HGDH, DAAM1, DAB1, DAB2IP, DACH1, DACH2, DAG1, DAO, DAPK3, DBF4, DCAF6, DCC, DCLK1, DCLK2, DCTN1, DCTN3, DCX, DDRGK1, DDX5, DDX60L, DECR1, DENND1B, DENND5B, DERA, DGKE, DGKI, DIAPH3, DIRAS2, DISC1, DISP1, DISP2, DISP3, DKK2, DLEU7, DLG1, DLG2, DLGAP1, DLGAP2, DMD, DMPK, DNAH10, DNAH6, DNAJB11, DNAJB2, DNAJC1, DNAJC6, DNER, DNM3, DOCK3, DOCK4, DOCK6, DOK6, DOP1A, DOP1B, DPF1, DPF3, DPP10, DPP6, DPY19L1, DPY19L2, DPY19L3, DPYSL2, DPYSL3, DPYSL5, DRAXIN, DSCAM, DSCAML1, DSTN, DTD1, DTNA, DTNB, DTX1, DUSP26, DUSP8, DYNC1I1, DYNC1LI1, DYNLL2, DYNLRB1, DYNLT2B, DYSF, E2F3, EBF1, EBF3, EBF4, ECM2, ECPAS, EDA, EDDM13, EDIL3, EEF1A2, EEPD1, EFNA5, EGF, EGLN3, EIF4E3, EIF4G3, ELAPOR1, ELAPOR2, ELAVL2, ELAVL3, ELAVL4, ELF1, ELK4, ELL2, ELMO1, ELMOD1, ELOB, ELOVL4, ELOVL5, ELOVL6, ELP4, EMC10, EMC2, EML5, EML6, ENC1, ENO2, ENO4, ENOSF1, ENOX1, ENOX2, ENTREP2, EPB41L1, EPB41L3, EPB41L4A, EPB41L4B, EPHA6, EPHB1, EPS15, EPS8, ERAP1, ERBB3, ERBB4, ERBIN, ERC2, ESRRG, ETFA, ETFB, ETV5, ETV6, EVI5, EVL, EXD2, EXOSC6, EYA4, FAAH, FADS2, FAM117B, FAM135B, FAM13C, FAM169A, FAM184A, FAM20A, FAM227B, FAM228B, FAM241B, FAM78B, FANCI, FAT1, FAT3, FAXC, FAXDC2, FBLN1, FBN2, FBN3, FBXO10, FBXO32, FCGRT, FCHO1, FCHSD2, FDFT1, FDPS, FEZ1, FGF1, FGF11, FGF12, FGF13, FGF14, FGF7, FGF9, FGFR2, FGFR4, FHL1, FHOD3, FIGN, FILIP1, FILIP1L, FKBP10, FLRT1, FLRT2, FMN1, FMN2, FNBP1L, FNDC3B, FOSB, FOXN3, FREM1, FRMD3, FRMD4B, FRMD5, FRMD6, FRMPD1, FRMPD3, FRMPD4, FRRS1L, FRY, FSD1, FSTL4, FSTL5, FTL, FUS, FUT8, FUT9, FXYD6, FZD3, GAB1, GAB2, GABBR2, GABRA2, GABRA3, GABRB1, GABRB2, GABRB3, GABRG2, GABRG3, GAD1, GAD2, GALNT13, GALNT14, GALNT17, GALNT8, GALNTL6, GAP43, GARNL3, GASK1A, GCNT1, GDAP1, GDAP1L1, GDPD1, GFOD1, GFOD2, GFPT1, GFPT2, GFRA1, GFRA2, GHR, GINS1, GLCCI1, GLCE, GLRA1, GLRA2, GLRA3, GLRB, GLS, GNAL, GNAO1, GNB5, GNG12, GNG2, GNG4, GNG5, GNPTAB, GOLGA7B, GOLIM4, GPC2, GPC4, GPC5, GPC6, GPHN, GPLD1, GPM6A, GPM6B, GPR137C, GPR155, GPR158, GPR173, GPR19, GPRC5B, GPRIN3, GPX8, GRAMD1B, GRIA1, GRIA2, GRIA3, GRIA4, GRID1, GRID2, GRIK1, GRIK2, GRIK3, GRIK4, GRIK5, GRIN2A, GRIN2B, GRIN2D, GRIN3A, GRIP1, GRIP2, GRK4, GRM1, GRM3, GRM5, GRM7, GRM8, GSE1, GSG1L, GSTA4, GUCY1A1, GUCY1B1, GVQW3, HAS2, HAVCR2, HCN1, HCRTR2, HDAC7, HDAC9, HDDC2, HDGFL3, HDLBP, HDX, HEATR5A, HECW1, HECW2, HERC1, HERC3, HES1, HES6, HFM1, HGSNAT, HHAT, HIBADH, HIP1, HIP1R, HIPK2, HIVEP3, HK1, HMGA2, HMGCLL1, HMGN3, HMX1, HNRNPC, HNRNPF, HOOK1, HOOK2, HOXB3, HOXB5, HOXB6, HOXB7, HOXB8, HOXB9, HOXC10, HOXC4, HOXC8, HOXC9, HOXD10, HOXD3, HPCAL1, HS3ST2, HS3ST5, HS6ST2, HS6ST3, HSBP1, HSF4, HSP90AA1, HSPA12A, HSPA5, HSPA8, HSPH1, HTR1E, HTR2C, IARS1, ICA1, IDH1, IFI16, IFNGR2, IFT25, IGDCC3, IGF2R, IGFBP5, IGSF1, IGSF10, IGSF21, IGSF3, IGSF9B, IL11RA, IL3RA, IL6ST, ILK, INA, INPP4B, INPP5F, INSIG1, INSR, IQCB1, IQCJ-SCHIP1, IQGAP2, IQSEC3, IRAK1BP1, IRGQ, ITCH, ITGA5, ITGA9, ITGB8, ITIH5, ITPRID2, ITSN1, JAK1, JAKMIP2, JAKMIP3, JPH1, JPH2, JPH3, JPH4, JPT1, KALRN, KANK4, KATNAL2, KAZN, KCNB1, KCNB2, KCNC1, KCNC2, KCND2, KCND3, KCNH1, KCNH5, KCNH7, KCNH8, KCNIP1, KCNIP4, KCNJ3, KCNJ6, KCNK10, KCNK12, KCNK9, KCNMA1, KCNMB2, KCNMB4, KCNQ2, KCNQ3, KCNQ5, KCNT2, KCTD16, KCTD8, KCTD9, KDELR2, KHDRBS2, KHDRBS3, KIAA0319, KIAA0408, KIAA0825, KIAA0930, KIAA1549, KIAA1549L, KIDINS220, KIF16B, KIF1A, KIF1B, KIF21A, KIF21B, KIF26B, KIF3A, KIF3C, KIF5A, KIF5C, KIFAP3, KIFC2, KIRREL3, KLF12, KLHDC8A, KLHL1, KLHL29, KLHL31, KLHL32, KLHL35, KLHL4, KLHL5, KLHL7, KMT5A, KNL1, KNTC1, KRT10, KSR2, L1CAM, L3MBTL4, LAMC1, LAPTM4A, LARP1B, LDB2, LDB3, LEMD1, LGI1, LGR5, LHFPL3, LHFPL4, LIMS1, LIN7A, LINGO1, LINGO2, LIPA, LIPI, LMCD1, LMO3, LMO7, LMTK3, LMX1B, LONRF2, LOXL2, LPCAT4, LRCH2, LRFN2, LRFN5, LRIG1, LRMDA, LRP1B, LRP2BP, LRP4, LRP5, LRP6, LRP8, LRRC1, LRRC3B, LRRC49, LRRC4B, LRRC4C, LRRC7, LRRC8B, LRRIQ1, LRRN2, LRRTM1, LRRTM4, LSAMP, LTBP3, LUM, LUZP2, LY6H, LYPD6, LYRM1, LYSMD3, LYST, MACO1, MACROD1, MACROD2, MAGI1, MAGI2, MALRD1, MAMDC2, MAML2, MAML3, MAN1A1, MAN2A2, MANF, MAP1B, MAP1LC3A, MAP2, MAP3K14, MAP3K20, MAP3K21, MAP3K9, MAP6, MAP7, MAP7D1, MAP7D2, MAP7D3, MAPK10, MAPK4, MAPK8IP1, MAPK8IP2, MAPRE2, MAPRE3, MAPT, MARCHF1, MARCHF11, MARCHF3, MARCHF4, MARCKSL1, MARK1, MAST1, MAST4, MATCAP1, MATCAP2, MATN2, MBD6, MBNL2, MBNL3, MBOAT2, MBP, MCC, MCEE, MCF2L, MCF2L2, MCUB, MDFIC, MDGA2, MDK, ME3, MECOM, MED12L, MEF2D, MEGF10, MEGF11, MEGF9, MEIS1, MET, METTL15, METTL8, MFHAS1, MGAT3, MGAT4A, MGAT4C, MGAT5, MGAT5B, MGME1, MGP, MGST1, MIA2, MICAL3, MID1, MIDEAS, MINDY4, MKRN2OS, MKRN3, MLF1, MLIP, MLLT11, MLLT3, MMP17, MNMIP1, MORC4, MORN4, MPDZ, MPP2, MROH1, MROH9, MRPS27, MSH2, MSH5, MSI2, MSMO1, MTA3, MTCL1, MTCL3, MTHFD2, MTMR6, MTMR7, MTSS1, MTUS2, MUC20, MVD, MYCBP2, MYH10, MYL12A, MYL4, MYL9, MYO10, MYO15B, MYO16, MYO18B, MYO1D, MYO1E, MYO5A, MYOM1, MYRFL, MYRIP, MYT1, MYT1L, NAALAD2, NAALADL2, NAGLU, NALCN, NALF1, NAV2, NAV3, NBEA, NBEAL1, NCAM1, NCAM2, NCAN, NCKAP5, NCKAP5L, NCOA1, NCOR2, NCS1, NDN, NDRG4, NDST3, NDST4, NDUFB11, NDUFB4, NEB, NEBL, NECTIN3, NEDD1, NEDD4, NEDD4L, NEFL, NEFM, NEGR1, NEK10, NELL1, NELL2, NEMP1, NES, NETO1, NETO2, NEXMIF, NEXN, NFASC, NFATC3, NFATC4, NFE2L2, NFE2L3, NFIA, NFIB, NFIC, NFKB1, NGRN, NHSL1, NICOL1, NIM1K, NIPAL2, NIPSNAP1, NKAIN1, NKAIN2, NKAIN3, NLGN1, NLGN2, NLGN4X, NLN, NMNAT2, NMT1, NNAT, NOL4, NOS1AP, NOVA1, NOVA2, NPAS4, NPDC1, NPHP3, NPTX2, NPTXR, NR2F1, NR3C1, NR6A1, NRCAM, NRG1, NRG2, NRG3, NRN1, NRSN1, NRXN1, NRXN2, NRXN3, NSD3, NSG1, NSG2, NSRP1, NTM, NTN1, NTNG1, NTRK2, NTRK3, NUCB2, NUDT3, NUMB, NUP210L, NUP93, NUSAP1, NWD2, NXN, NXPH1, NYAP2, OAT, OBSCN, OBSL1, OCIAD2, ODAD2, OGDH, OLFM1, OLFM3, OMD, ONECUT1, ONECUT2, OPCML, OPHN1, OPRM1, OSBP2, OSBPL1A, OTUD7A, OVOL2, P2RY14, P4HA1, P4HA2, PABPC1, PABPC4, PACRG, PACSIN2, PAFAH1B3, PAK1, PAK3, PAK5, PALLD, PAM, PANK1, PAPPA, PARD6G, PARM1, PATJ, PAX2, PAX7, PBX1, PBX3, PC, PCBP3, PCBP4, PCDH10, PCDH11X, PCDH11Y, PCDH15, PCDH17, PCDH9, PCDHA10, PCDHB16, PCDHB2, PCLO, PCNX2, PCOLCE, PCP4, PCSK1N, PCSK2, PCSK5, PDE10A, PDE1C, PDE3B, PDE4B, PDE4D, PDGFD, PDIA3, PDIA5, PDXK, PDZD4, PDZRN4, PEAK1, PECR, PEG3, PER3, PEX2, PEX5L, PEX7, PGAP1, PGBD5, PGM2L1, PGM5, PGP, PHACTR1, PHACTR2, PHACTR3, PHEX, PHF21A, PHF21B, PHYHIPL, PIAS2, PIAS3, PICK1, PIGB, PIGK, PIGN, PIK3C2B, PIK3R3, PIP4K2A, PITX2, PKIA, PKIB, PLAG1, PLCE1, PLCH1, PLCL1, PLCL2, PLCXD3, PLD5, PLEKHA1, PLEKHA5, PLEKHA6, PLEKHA7, PLEKHG1, PLEKHH1, PLPP1, PLPPR1, PLPPR3, PLPPR4, PLPPR5, PLS1, PLXNA2, PLXNA4, PNCK, PNMA2, PODXL2, POFUT3, POLA1, POLQ, POLR1D, POLR2F, POU2F2, POU4F1, POU6F1, PPA1, PPFIA2, PPFIA3, PPFIBP1, PPM1E, PPM1K, PPM1L, PPP1R14C, PPP1R9A, PPP2R2B, PPP2R2C, PPP2R5A, PPP3CC, PRDM5, PRDM8, PREX1, PREX2, PRICKLE2, PRKAR2B, PRKCB, PRKCZ, PRKD1, PROCR, PROM1, PROX1, PRP4K, PRR16, PRUNE2, PSAT1, PSD, PSD2, PTBP1, PTCH1, PTCHD1, PTCHD4, PTGFR, PTK7, PTP4A2, PTPN5, PTPRB, PTPRD, PTPRE, PTPRJ, PTPRN, PTPRN2, PTPRO, PTPRR, PTPRS, PTPRT, PTPRZ1, PURG, PUS7L, PXDNL, QKI, R3HDM1, RAB11FIP4, RAB27B, RAB30, RAB3C, RAB3IP, RAB6B, RABGAP1L, RAC3, RADIL, RAI14, RAI2, RALGPS1, RALGPS2, RALY, RALYL, RANBP3L, RAP1GAP2, RAPGEF4, RAPGEF5, RAPGEF6, RAPSN, RARB, RASGEF1B, RASGRF1, RASSF3, RASSF4, RAVER2, RB1, RBBP8, RBFOX1, RBFOX3, RBM20, RBM24, RBM39, RBP2, RBPMS, RCAN1, RCAN2, REEP1, REEP2, RELN, REPS2, RERG, RETREG1, RETREG2, REXO2, RFTN1, RFTN2, RFWD3, RFX2, RFX4, RGS17, RGS7, RGS7BP, RHBDD1, RIC3, RIGI, RIMBP2, RIMKLA, RIMS1, RIMS2, RIPOR2, RIT2, RMDN2, RNASEH2B, RNF130, RNF157, RNF168, RNF24, RNFT2, RNLS, ROBO2, ROBO3, ROR2, RPS6KA2, RPS6KL1, RTF1, RTN1, RTN3, RTN4RL1, RUNDC3A, RUNDC3B, RUNX1T1, RUSC1, RWDD3, RYR1, RYR2, SAMD12, SAMD14, SANBR, SARAF, SARM1, SAV1, SAXO1, SBK1, SCAMP5, SCARB1, SCFD1, SCG2, SCG3, SCG5, SCML4, SCN1A, SCN2A, SCN3A, SCN3B, SCN8A, SCN9A, SCP2, SCRT1, SDC2, SDCBP, SDK1, SDK2, SEC11C, SEC63, SEMA3A, SEMA3C, SEMA3D, SEMA4A, SEMA4B, SEMA6A, SEMA6D, SEPTIN10, SEPTIN3, SERF2, SERGEF, SERPINB6, SERPINI1, SETBP1, SETD5, SETD7, SETX, SEZ6, SEZ6L, SEZ6L2, SFXN2, SGCZ, SGIP1, SGK1, SGPP2, SGSM1, SH2D3C, SH3BGRL2, SH3D19, SH3GL2, SH3GL3, SHANK1, SHANK2, SHC1, SHC3, SHC4, SHISA9, SHQ1, SHROOM4, SHTN1, SIAH3, SIL1, SIM1, SIRT2, SKAP1, SKIL, SKP2, SLAIN1, SLC12A5, SLC16A14, SLC16A7, SLC16A9, SLC17A6, SLC1A1, SLC1A2, SLC1A3, SLC22A17, SLC23A2, SLC24A2, SLC24A4, SLC25A24, SLC27A1, SLC29A2, SLC35D4, SLC35F1, SLC35F3, SLC35F4, SLC35G1, SLC37A1, SLC38A4, SLC38A6, SLC39A11, SLC39A6, SLC3A2, SLC41A2, SLC44A1, SLC44A5, SLC4A10, SLC4A4, SLC4A8, SLC5A4, SLC60A2, SLC6A1, SLC6A15, SLC6A17, SLC6A5, SLC6A6, SLC7A14, SLC8A1, SLC8A2, SLC9A6, SLC9A7, SLC9A9, SLCO3A1, SLCO5A1, SLIT1, SLITRK1, SLITRK5, SLK, SMAD5, SMAP2, SMARCA2, SMOC1, SMPD3, SNAP25, SNAP91, SND1, SNED1, SNRPN, SNTB1, SNTB2, SNTG1, SNTG2, SNX8, SORBS1, SORBS2, SORCS3, SORL1, SOX11, SOX4, SOX6, SP1, SPART, SPATA1, SPATA12, SPATA6L, SPECC1, SPEG, SPINK5, SPINT2, SPIRE2, SPMIP2, SPNS2, SPOCK1, SPOCK2, SPOCK3, SPON2, SPTAN1, SPTBN1, SPTBN2, SPTBN4, SQLE, SRBD1, SRCIN1, SRD5A1, SREBF2, SRGAP3, SRL, SRRM2, SRRM3, SRRM4, SS18, SSBP2, SSH2, SSR3, SST, ST18, ST6GAL2, ST6GALNAC5, ST7, ST8SIA1, ST8SIA2, ST8SIA3, ST8SIA4, STAC, STAC3, STAG3, STAMBPL1, STARD4, STAT3, STAU2, STIM2, STK24, STK26, STK32A, STK32B, STK33, STMN1, STMN2, STMN3, STMN4, STOX2, STRBP, STX1B, STXBP1, STXBP3, STXBP4, STXBP5, STXBP5L, SULF2, SULT4A1, SUMF1, SURF4, SUSD4, SV2A, SV2B, SV2C, SVEP1, SVOP, SYCP2, SYN1, SYN2, SYN3, SYNDIG1, SYNJ1, SYP, SYT1, SYT11, SYT13, SYT14, SYT16, SYT4, SYT5, SYT9, SYTL3, TAC1, TACC1, TACC2, TAFA1, TAFA2, TAFA5, TAGLN3, TANC2, TANK, TAOK3, TARBP1, TBC1D1, TBC1D30, TBC1D4, TBC1D5, TBC1D8, TBC1D9, TCEA1, TCEAL2, TCERG1L, TCF20, TCF4, TENM1, TENM2, TET1, TFG, TFR2, TGFBR1, TGIF2, THBS1, THBS3, THRB, THSD7A, THSD7B, TIAM1, TIMP3, TLE1, TLL1, TMA16, TMBIM4, TMCC3, TMED2, TMED9, TMEFF1, TMEFF2, TMEM108, TMEM130, TMEM131L, TMEM132A, TMEM132B, TMEM145, TMEM14A, TMEM163, TMEM167A, TMEM170B, TMEM175, TMEM178A, TMEM178B, TMEM196, TMEM232, TMEM243, TMEM263, TMEM35A, TMEM38A, TMEM39A, TMEM50B, TMEM59L, TMEM63C, TMEM87B, TMOD2, TMPO, TMSB10, TMSB15A, TMSB4X, TMTC1, TNFRSF10B, TNIK, TNNT1, TNNT2, TNR, TNRC18, TNRC6A, TNRC6C, TNS3, TOP2A, TOR1AIP1, TOX, TOX3, TP53BP2, TP63, TPCN1, TPD52L1, TPM1, TPM4, TPT1, TRAF5, TRAK2, TRAM1, TRAPPC5, TRHDE, TRIM2, TRIM36, TRIM46, TRIM67, TRIM9, TRPC5, TRPM3, TSC22D2, TSHR, TSHZ1, TSPAN12, TSPAN13, TSPAN4, TSPAN5, TSPAN7, TSPOAP1, TTBK1, TTC28, TTC39C, TTC9B, TTLL7, TTN, TUBA1A, TUBB2A, TUBB2B, TUBB3, TUBE1, TUNAR, TWIST1, TXN, TXNDC16, TYW1B, TYW3, UBAP1L, UBB, UBE2E3, UBE2QL1, UBE3A, UBTD2, UCHL1, UFL1, UGGT2, UNC13A, UNC13B, UNC45B, UNC5C, UNC79, UNC80, UNCX, UPP1, UPP2, URB1, USO1, USP25, UTP23, VAT1L, VAV3, VEGFA, VEPH1, VGF, VOPP1, VPS13B, VSNL1, VSTM2A, VSTM2B, VSTM2L, VWA8, VWC2, WARS1, WARS2, WASF1, WASF2, WDR17, WDR47, WIPI1, WNK2, WNK3, WRN, WWC1, WWOX, XBP1, XKR4, XKR6, XKR7, XPOT, YWHAH, ZBTB16, ZBTB25, ZBTB38, ZBTB8B, ZDHHC11B, ZEB1, ZEB2, ZFHX2, ZFHX4, ZFP30, ZFP37, ZFP69B, ZFP90, ZFR2, ZFX, ZIC1, ZNF106, ZNF124, ZNF250, ZNF318, ZNF33B, ZNF382, ZNF385B, ZNF423, ZNF428, ZNF439, ZNF483, ZNF536, ZNF540, ZNF583, ZNF589, ZNF608, ZNF618, ZNF675, ZNF69, ZNF700, ZNF711, ZNF730, ZNF783, ZNF793, ZNF804A, ZNF804B, ZNF821, ZNF827, ZNF883, ZNF891, ZNF892, ZPBP, ZSWIM5

Column: JCSM-13-3106-s001.xlsx-Sheet1-name_9
Caption: and DLK1 and inhibitors of cell cycle (CDKN1C) implicating a satellite‐like cell population (Table **S2**)  Table S2. Enrichment of snSeq clusters  Click here for additional data file
Genes (1903): A2M, AAK1, ABAT, ABCA3, ABCA5, ABCB1, ABCG1, ABHD5, ABLIM2, ABLIM3, ABRAXAS1, ABTB2, ACACB, ACAP3, ACAT2, ACOT7, ACOT9, ACSL3, ACSL6, ACSM6, ACSS3, ACTA2, ACTC1, ACTL6B, ACTN1, ACTN2, ACVR1, ACYP2, ADAM11, ADAM22, ADAM23, ADAMTS18, ADAMTS19, ADAMTS5, ADAMTS6, ADAMTSL1, ADARB2, ADCY1, ADCY5, ADCY8, ADCYAP1, ADD2, ADGRA2, ADGRB3, ADGRG1, ADGRL3, ADGRV1, ADRA1A, AFDN, AFF3, AGAP1, AGBL4, AGPAT4, AGPS, AGTPBP1, AIG1, AIMP1, AJAP1, AK5, AKAP17A, AKAP6, AKAP7, AKNAD1, AKR1D1, ALCAM, ALKBH2, AMER2, AMN1, AMOTL1, AMPH, ANGPTL1, ANK1, ANK2, ANK3, ANKH, ANKRD36, ANKRD36B, ANKRD36C, ANKRD44, ANKRD55, ANKS1B, ANO3, ANO4, ANO5, ANO8, ANP32B, ANXA4, ANXA6, ANXA7, AP1S2, AP1S3, AP3B2, APBA1, APBA2, APBB1, APBB2, APC, APC2, APLP1, APLP2, AR, ARFGEF3, ARG2, ARHGAP20, ARHGAP28, ARHGAP31, ARHGAP33, ARHGAP44, ARHGEF3, ARHGEF4, ARID2, ARID4A, ARL4A, ARL4C, ARPP21, ARRB1, ASAP2, ASB5, ASIC1, ASIC2, ASPH, ASPM, ASRGL1, ASTN1, ASXL3, ATCAY, ATF7, ATG10, ATL1, ATL3, ATP11A, ATP13A2, ATP1A3, ATP1B1, ATP1B3, ATP2A2, ATP2B2, ATP6V0A1, ATP6V0B, ATP6V0C, ATP6V0E2, ATP6V1F, ATP8A1, ATP8A2, ATP8B1, ATP9A, ATRNL1, AXL, B3GAT1, B3GAT2, B3GNT5, B4GALNT4, B4GALT6, BAALC, BACH2, BAG2, BAIAP3, BASP1, BBLN, BBS7, BCAP29, BCHE, BCKDHB, BCL11A, BCL11B, BCL7A, BDNF, BEND6, BEST3, BEX1, BEX2, BEX3, BICDL1, BMAL2, BMP1, BMPR1A, BRINP2, BRINP3, BRSK1, BRSK2, BSCL2, BSN, BTBD8, C1QTNF4, C1orf198, C21orf58, C2CD5, C2orf80, C9orf72, CA10, CAB39L, CACNA1A, CACNA1B, CACNA1C, CACNA1D, CACNA1E, CACNA2D1, CACNA2D2, CACNB4, CACNG2, CACNG4, CACNG7, CACYBP, CADM1, CADM2, CADM3, CADPS, CADPS2, CALCRL, CALM1, CALM2, CALM3, CALN1, CALU, CALY, CAMK2B, CAMK2D, CAMK2N1, CAMK4, CAMTA1, CAP2, CAPRIN2, CAPS2, CARD8, CARMIL3, CASKIN1, CASQ2, CAST, CASZ1, CBFA2T3, CBR4, CCBE1, CCDC112, CCDC146, CCDC150, CCDC30, CCDC81, CCDC82, CCDC85A, CCDC88A, CCDC88C, CCDC92, CCN1, CCP110, CCSAP, CCSER1, CD164, CD200, CD24, CD47, CD63, CDC42SE1, CDH10, CDH12, CDH13, CDH18, CDH2, CDH4, CDH8, CDK5R1, CDKL2, CDKL5, CDKN2D, CDR2, CDS1, CELF3, CELF4, CELF5, CELSR3, CENPC, CENPF, CENPP, CENPV, CEP126, CEP15, CEP170, CERS6, CFAP161, CFI, CFL2, CFLAR, CHCHD6, CHD2, CHD5, CHGB, CHL1, CHN1, CHRM2, CHRM3, CHRNA1, CHST11, CHST8, CHSY1, CHTF18, CIT, CKB, CLASP2, CLEC2D, CLEC2L, CLINT1, CLIP2, CLIP4, CLMP, CLSTN3, CLVS1, CLVS2, CMIP, CMSS1, CNKSR2, CNNM1, CNR1, CNTN1, CNTN3, CNTN4, CNTN5, CNTN6, CNTNAP1, CNTNAP2, CNTNAP4, CNTNAP5, COBL, COL11A2, COL14A1, COL18A1, COL19A1, COL2A1, COL4A5, COL6A1, COL9A1, COL9A2, COLGALT2, COX5B, COX6A1, COX6B1, COX7C, COX8A, COXFA4, CPB2, CPE, CPEB2, CPEB3, CPEB4, CPLX1, CPLX2, CPNE4, CPQ, CPXM1, CRABP1, CREB3L2, CREB5, CREBL2, CRIM1, CRIP2, CRTAC1, CSAD, CSMD1, CSMD2, CSMD3, CSRNP3, CTDSP2, CTHRC1, CTIF, CTNNA2, CTNND2, CTTNBP2, CUX2, CXADR, CXXC4, CYB5D2, CYFIP2, CYP4X1, CYRIA, CYRIB, CYSTM1, CYTH3, CYYR1, D2HGDH, DAAM1, DAB1, DAB2IP, DACH1, DACH2, DAG1, DAO, DAPK3, DBF4, DCAF6, DCC, DCLK1, DCLK2, DCTN1, DCTN3, DCX, DDRGK1, DDX5, DDX60L, DECR1, DENND1B, DENND5B, DERA, DGKE, DGKI, DIAPH3, DIRAS2, DISC1, DISP1, DISP2, DISP3, DKK2, DLEU7, DLG1, DLG2, DLGAP1, DLGAP2, DMD, DMPK, DNAH10, DNAH6, DNAJB11, DNAJB2, DNAJC1, DNAJC6, DNER, DNM3, DOCK3, DOCK4, DOCK6, DOK6, DOP1A, DOP1B, DPF1, DPF3, DPP10, DPP6, DPY19L1, DPY19L2, DPY19L3, DPYSL2, DPYSL3, DPYSL5, DRAXIN, DSCAM, DSCAML1, DSTN, DTD1, DTNA, DTNB, DTX1, DUSP26, DUSP8, DYNC1I1, DYNC1LI1, DYNLL2, DYNLRB1, DYNLT2B, DYSF, E2F3, EBF1, EBF3, EBF4, ECM2, ECPAS, EDA, EDDM13, EDIL3, EEF1A2, EEPD1, EFNA5, EGF, EGLN3, EIF4E3, EIF4G3, ELAPOR1, ELAPOR2, ELAVL2, ELAVL3, ELAVL4, ELF1, ELK4, ELL2, ELMO1, ELMOD1, ELOB, ELOVL4, ELOVL5, ELOVL6, ELP4, EMC10, EMC2, EML5, EML6, ENC1, ENO2, ENO4, ENOSF1, ENOX1, ENOX2, ENTREP2, EPB41L1, EPB41L3, EPB41L4A, EPB41L4B, EPHA6, EPHB1, EPS15, EPS8, ERAP1, ERBB3, ERBB4, ERBIN, ERC2, ESRRG, ETFA, ETFB, ETV5, ETV6, EVI5, EVL, EXD2, EXOSC6, EYA4, FAAH, FADS2, FAM117B, FAM135B, FAM13C, FAM169A, FAM184A, FAM20A, FAM227B, FAM228B, FAM241B, FAM78B, FANCI, FAT1, FAT3, FAXC, FAXDC2, FBLN1, FBN2, FBN3, FBXO10, FBXO32, FCGRT, FCHO1, FCHSD2, FDFT1, FDPS, FEZ1, FGF1, FGF11, FGF12, FGF13, FGF14, FGF7, FGF9, FGFR2, FGFR4, FHL1, FHOD3, FIGN, FILIP1, FILIP1L, FKBP10, FLRT1, FLRT2, FMN1, FMN2, FNBP1L, FNDC3B, FOSB, FOXN3, FREM1, FRMD3, FRMD4B, FRMD5, FRMD6, FRMPD1, FRMPD3, FRMPD4, FRRS1L, FRY, FSD1, FSTL4, FSTL5, FTL, FUS, FUT8, FUT9, FXYD6, FZD3, GAB1, GAB2, GABBR2, GABRA2, GABRA3, GABRB1, GABRB2, GABRB3, GABRG2, GABRG3, GAD1, GAD2, GALNT13, GALNT14, GALNT17, GALNT8, GALNTL6, GAP43, GARNL3, GASK1A, GCNT1, GDAP1, GDAP1L1, GDPD1, GFOD1, GFOD2, GFPT1, GFPT2, GFRA1, GFRA2, GHR, GINS1, GLCCI1, GLCE, GLRA1, GLRA2, GLRA3, GLRB, GLS, GNAL, GNAO1, GNB5, GNG12, GNG2, GNG4, GNG5, GNPTAB, GOLGA7B, GOLIM4, GPC2, GPC4, GPC5, GPC6, GPHN, GPLD1, GPM6A, GPM6B, GPR137C, GPR155, GPR158, GPR173, GPR19, GPRC5B, GPRIN3, GPX8, GRAMD1B, GRIA1, GRIA2, GRIA3, GRIA4, GRID1, GRID2, GRIK1, GRIK2, GRIK3, GRIK4, GRIK5, GRIN2A, GRIN2B, GRIN2D, GRIN3A, GRIP1, GRIP2, GRK4, GRM1, GRM3, GRM5, GRM7, GRM8, GSE1, GSG1L, GSTA4, GUCY1A1, GUCY1B1, GVQW3, HAS2, HAVCR2, HCN1, HCRTR2, HDAC7, HDAC9, HDDC2, HDGFL3, HDLBP, HDX, HEATR5A, HECW1, HECW2, HERC1, HERC3, HES1, HES6, HFM1, HGSNAT, HHAT, HIBADH, HIP1, HIP1R, HIPK2, HIVEP3, HK1, HMGA2, HMGCLL1, HMGN3, HMX1, HNRNPC, HNRNPF, HOOK1, HOOK2, HOXB3, HOXB5, HOXB6, HOXB7, HOXB8, HOXB9, HOXC10, HOXC4, HOXC8, HOXC9, HOXD10, HOXD3, HPCAL1, HS3ST2, HS3ST5, HS6ST2, HS6ST3, HSBP1, HSF4, HSP90AA1, HSPA12A, HSPA5, HSPA8, HSPH1, HTR1E, HTR2C, IARS1, ICA1, IDH1, IFI16, IFNGR2, IFT25, IGDCC3, IGF2R, IGFBP5, IGSF1, IGSF10, IGSF21, IGSF3, IGSF9B, IL11RA, IL3RA, IL6ST, ILK, INA, INPP4B, INPP5F, INSIG1, INSR, IQCB1, IQCJ-SCHIP1, IQGAP2, IQSEC3, IRAK1BP1, IRGQ, ITCH, ITGA5, ITGA9, ITGB8, ITIH5, ITPRID2, ITSN1, JAK1, JAKMIP2, JAKMIP3, JPH1, JPH2, JPH3, JPH4, JPT1, KALRN, KANK4, KATNAL2, KAZN, KCNB1, KCNB2, KCNC1, KCNC2, KCND2, KCND3, KCNH1, KCNH5, KCNH7, KCNH8, KCNIP1, KCNIP4, KCNJ3, KCNJ6, KCNK10, KCNK12, KCNK9, KCNMA1, KCNMB2, KCNMB4, KCNQ2, KCNQ3, KCNQ5, KCNT2, KCTD16, KCTD8, KCTD9, KDELR2, KHDRBS2, KHDRBS3, KIAA0319, KIAA0408, KIAA0825, KIAA0930, KIAA1549, KIAA1549L, KIDINS220, KIF16B, KIF1A, KIF1B, KIF21A, KIF21B, KIF26B, KIF3A, KIF3C, KIF5A, KIF5C, KIFAP3, KIFC2, KIRREL3, KLF12, KLHDC8A, KLHL1, KLHL23, KLHL29, KLHL31, KLHL32, KLHL35, KLHL4, KLHL5, KLHL7, KMT5A, KNL1, KNTC1, KRT10, KSR2, L1CAM, L3MBTL4, LAMC1, LAPTM4A, LARP1B, LDB2, LDB3, LEMD1, LGI1, LGR5, LHFPL3, LHFPL4, LIMS1, LIN7A, LINGO1, LINGO2, LIPA, LIPI, LMCD1, LMO3, LMO7, LMTK3, LMX1B, LONRF2, LOXL2, LPCAT4, LRCH2, LRFN2, LRFN5, LRIG1, LRMDA, LRP1B, LRP2BP, LRP4, LRP5, LRP6, LRP8, LRRC1, LRRC3B, LRRC49, LRRC4B, LRRC4C, LRRC7, LRRC8B, LRRIQ1, LRRN2, LRRTM1, LRRTM4, LSAMP, LTBP3, LUM, LUZP2, LY6H, LYPD6, LYRM1, LYSMD3, LYST, MACO1, MACROD1, MACROD2, MAGI1, MAGI2, MALRD1, MAMDC2, MAML2, MAML3, MAN1A1, MAN2A2, MANF, MAP1B, MAP1LC3A, MAP2, MAP3K14, MAP3K20, MAP3K21, MAP3K9, MAP6, MAP7, MAP7D1, MAP7D2, MAP7D3, MAPK10, MAPK4, MAPK8IP1, MAPK8IP2, MAPRE2, MAPRE3, MAPT, MARCHF1, MARCHF11, MARCHF3, MARCHF4, MARCKSL1, MARK1, MAST1, MAST4, MATCAP1, MATCAP2, MATN2, MBD6, MBNL2, MBNL3, MBOAT2, MBP, MCC, MCEE, MCF2L, MCF2L2, MCUB, MDFIC, MDGA2, MDK, ME3, MECOM, MED12L, MEF2D, MEGF10, MEGF11, MEGF9, MEIS1, MET, METTL15, METTL8, MFHAS1, MGAT3, MGAT4A, MGAT4C, MGAT5, MGAT5B, MGME1, MGP, MGST1, MIA2, MICAL3, MID1, MIDEAS, MINDY4, MKRN2OS, MKRN3, MLF1, MLIP, MLLT11, MLLT3, MMP17, MNMIP1, MORC4, MORN4, MPDZ, MPP2, MROH1, MROH9, MRPS27, MSH2, MSH5, MSI2, MSMO1, MTA3, MTCL1, MTCL3, MTHFD2, MTMR6, MTMR7, MTSS1, MTUS2, MUC20, MVD, MYCBP2, MYH10, MYL12A, MYL4, MYL9, MYO10, MYO15B, MYO16, MYO18B, MYO1D, MYO1E, MYO5A, MYOM1, MYRFL, MYRIP, MYT1, MYT1L, NAALAD2, NAALADL2, NAGLU, NALCN, NALF1, NAV2, NAV3, NBEA, NBEAL1, NCAM1, NCAM2, NCAN, NCKAP5, NCKAP5L, NCOA1, NCOR2, NCS1, NDN, NDRG4, NDST3, NDST4, NDUFB11, NDUFB4, NEB, NEBL, NECTIN3, NEDD1, NEDD4, NEDD4L, NEFL, NEFM, NEGR1, NEK10, NELL1, NELL2, NEMP1, NES, NETO1, NETO2, NEXMIF, NEXN, NFASC, NFATC3, NFATC4, NFE2L2, NFE2L3, NFIA, NFIB, NFIC, NFKB1, NGRN, NHSL1, NICOL1, NIM1K, NIPAL2, NIPSNAP1, NKAIN1, NKAIN2, NKAIN3, NLGN1, NLGN2, NLGN4X, NLN, NMNAT2, NMT1, NNAT, NOL4, NOS1AP, NOVA1, NOVA2, NPAS4, NPDC1, NPHP3, NPTX2, NPTXR, NR2F1, NR3C1, NR6A1, NRCAM, NRG1, NRG2, NRG3, NRN1, NRSN1, NRXN1, NRXN2, NRXN3, NSD3, NSG1, NSG2, NSRP1, NTM, NTN1, NTNG1, NTRK2, NTRK3, NUCB2, NUDT3, NUMB, NUP210L, NUP93, NUSAP1, NWD2, NXN, NXPH1, NYAP2, OAT, OBSCN, OBSL1, OCIAD2, ODAD2, OGDH, OLFM1, OLFM3, OMD, ONECUT1, ONECUT2, OPCML, OPHN1, OPRM1, OSBP2, OSBPL1A, OTUD7A, OVOL2, P2RY14, P4HA1, P4HA2, PABPC1, PABPC4, PACRG, PACSIN2, PAFAH1B3, PAK1, PAK3, PAK5, PALLD, PAM, PANK1, PAPPA, PARD6G, PARM1, PATJ, PAX2, PAX7, PBX1, PBX3, PC, PCBP3, PCBP4, PCDH10, PCDH11X, PCDH11Y, PCDH15, PCDH17, PCDH9, PCDHA10, PCDHB16, PCDHB2, PCLO, PCNX2, PCOLCE, PCP4, PCSK1N, PCSK2, PCSK5, PDE10A, PDE1C, PDE3B, PDE4B, PDE4D, PDGFD, PDIA3, PDIA5, PDXK, PDZD4, PDZRN4, PEAK1, PECR, PEG3, PER3, PEX2, PEX5L, PEX7, PGAP1, PGBD5, PGM2L1, PGM5, PGP, PHACTR1, PHACTR2, PHACTR3, PHEX, PHF21A, PHF21B, PHYHIPL, PIAS2, PIAS3, PICK1, PIGB, PIGK, PIGN, PIK3C2B, PIK3R3, PIP4K2A, PITX2, PKIA, PKIB, PLAG1, PLCE1, PLCH1, PLCL1, PLCL2, PLCXD3, PLD5, PLEKHA1, PLEKHA5, PLEKHA6, PLEKHA7, PLEKHG1, PLEKHH1, PLPP1, PLPPR1, PLPPR3, PLPPR4, PLPPR5, PLS1, PLXNA2, PLXNA4, PNCK, PNMA2, PODXL2, POFUT3, POLA1, POLQ, POLR1D, POLR2F, POU2F2, POU4F1, POU6F1, PPA1, PPFIA2, PPFIA3, PPFIBP1, PPM1E, PPM1K, PPM1L, PPP1R14C, PPP1R9A, PPP2R2B, PPP2R2C, PPP2R5A, PPP3CC, PRDM5, PRDM8, PREX1, PREX2, PRICKLE2, PRKAR2B, PRKCB, PRKCZ, PRKD1, PROCR, PROM1, PROX1, PRP4K, PRR16, PRUNE2, PSAT1, PSD, PSD2, PTBP1, PTCH1, PTCHD1, PTCHD4, PTGFR, PTK7, PTP4A2, PTPN5, PTPRB, PTPRD, PTPRE, PTPRJ, PTPRN, PTPRN2, PTPRO, PTPRR, PTPRS, PTPRT, PTPRZ1, PURG, PUS7L, PXDNL, QKI, R3HDM1, RAB11FIP4, RAB27B, RAB30, RAB3C, RAB3IP, RAB6B, RABGAP1L, RAC3, RADIL, RAI14, RAI2, RALGPS1, RALGPS2, RALY, RALYL, RANBP3L, RAP1GAP2, RAPGEF4, RAPGEF5, RAPGEF6, RAPSN, RARB, RASGEF1B, RASGRF1, RASSF3, RASSF4, RAVER2, RB1, RBBP8, RBFOX1, RBFOX3, RBM20, RBM24, RBM39, RBP2, RBPMS, RCAN1, RCAN2, REEP1, REEP2, RELN, REPS2, RERG, RETREG1, RETREG2, REXO2, RFLNA, RFTN1, RFTN2, RFWD3, RFX2, RFX4, RGS17, RGS7, RGS7BP, RHBDD1, RIC3, RIGI, RIMBP2, RIMKLA, RIMS1, RIMS2, RIPOR2, RIT2, RMDN2, RNASEH2B, RNF130, RNF157, RNF168, RNF24, RNFT2, RNLS, ROBO2, ROBO3, ROR2, RPS6KA2, RPS6KL1, RTF1, RTN1, RTN3, RTN4RL1, RUNDC3A, RUNDC3B, RUNX1T1, RUSC1, RWDD3, RYR1, RYR2, SAMD12, SAMD14, SANBR, SARAF, SARM1, SAV1, SAXO1, SBK1, SCAMP5, SCARB1, SCFD1, SCG2, SCG3, SCG5, SCML4, SCN1A, SCN2A, SCN3A, SCN3B, SCN8A, SCN9A, SCP2, SCRT1, SDC2, SDCBP, SDK1, SDK2, SEC11C, SEC63, SEMA3A, SEMA3C, SEMA3D, SEMA4A, SEMA4B, SEMA6A, SEMA6D, SEPTIN10, SEPTIN3, SERF2, SERGEF, SERPINB6, SERPINI1, SETBP1, SETD5, SETD7, SETX, SEZ6, SEZ6L, SEZ6L2, SFXN2, SGCZ, SGIP1, SGK1, SGPP2, SGSM1, SH2D3C, SH3BGRL2, SH3D19, SH3GL2, SH3GL3, SHANK1, SHANK2, SHC1, SHC3, SHC4, SHISA9, SHQ1, SHROOM4, SHTN1, SIAH3, SIL1, SIM1, SIRT2, SKAP1, SKIL, SKP2, SLAIN1, SLC12A5, SLC16A14, SLC16A7, SLC16A9, SLC17A6, SLC1A1, SLC1A2, SLC1A3, SLC22A17, SLC23A2, SLC24A2, SLC24A4, SLC25A24, SLC27A1, SLC29A2, SLC35D4, SLC35F1, SLC35F3, SLC35F4, SLC35G1, SLC37A1, SLC38A4, SLC38A6, SLC39A11, SLC39A6, SLC3A2, SLC41A2, SLC44A1, SLC44A5, SLC4A10, SLC4A4, SLC4A8, SLC5A4, SLC60A2, SLC6A1, SLC6A15, SLC6A17, SLC6A5, SLC6A6, SLC7A14, SLC8A1, SLC8A2, SLC9A6, SLC9A7, SLC9A9, SLCO3A1, SLCO5A1, SLIT1, SLITRK1, SLITRK5, SLK, SMAD5, SMAP2, SMARCA2, SMOC1, SMPD3, SNAP25, SNAP91, SND1, SNED1, SNRPN, SNTB1, SNTB2, SNTG1, SNTG2, SNX8, SORBS1, SORBS2, SORCS3, SORL1, SOX11, SOX4, SOX6, SP1, SPART, SPATA1, SPATA12, SPATA6L, SPECC1, SPEG, SPINK5, SPINT2, SPIRE2, SPMIP2, SPNS2, SPOCK1, SPOCK2, SPOCK3, SPON2, SPTAN1, SPTBN1, SPTBN2, SPTBN4, SQLE, SRBD1, SRCIN1, SRD5A1, SREBF2, SRGAP3, SRL, SRRM2, SRRM3, SRRM4, SS18, SSBP2, SSH2, SSR3, SST, ST18, ST6GAL2, ST6GALNAC5, ST7, ST8SIA1, ST8SIA2, ST8SIA3, ST8SIA4, STAC, STAC3, STAG3, STAMBPL1, STARD4, STAT3, STAU2, STIM2, STK24, STK26, STK32A, STK32B, STK33, STMN1, STMN2, STMN3, STMN4, STOX2, STRBP, STX1B, STXBP1, STXBP3, STXBP4, STXBP5, STXBP5L, SULF2, SULT4A1, SUMF1, SURF4, SUSD4, SV2A, SV2B, SV2C, SVEP1, SVOP, SYCP2, SYN1, SYN2, SYN3, SYNDIG1, SYNJ1, SYP, SYT1, SYT11, SYT13, SYT14, SYT16, SYT4, SYT5, SYT9, SYTL3, TAC1, TACC1, TACC2, TAFA1, TAFA2, TAFA5, TAGLN3, TANC2, TANK, TAOK3, TARBP1, TBC1D1, TBC1D30, TBC1D4, TBC1D5, TBC1D8, TBC1D9, TCEA1, TCEAL2, TCERG1L, TCF20, TCF4, TENM1, TENM2, TET1, TFG, TFR2, TGFBR1, TGIF2, THBS1, THBS3, THRB, THSD7A, THSD7B, TIAM1, TIMP3, TLE1, TLL1, TMA16, TMBIM4, TMCC3, TMED2, TMED9, TMEFF1, TMEFF2, TMEM108, TMEM130, TMEM131L, TMEM132A, TMEM132B, TMEM145, TMEM14A, TMEM163, TMEM167A, TMEM170B, TMEM175, TMEM178A, TMEM178B, TMEM196, TMEM232, TMEM243, TMEM263, TMEM35A, TMEM38A, TMEM39A, TMEM50B, TMEM59L, TMEM63C, TMEM87B, TMOD2, TMPO, TMSB10, TMSB15A, TMSB4X, TMTC1, TNFRSF10B, TNIK, TNNT1, TNNT2, TNR, TNRC18, TNRC6A, TNRC6C, TNS3, TOP2A, TOR1AIP1, TOX, TOX3, TP53BP2, TP63, TPCN1, TPD52L1, TPM1, TPM4, TPT1, TRAF5, TRAK2, TRAM1, TRAPPC5, TRHDE, TRIM2, TRIM36, TRIM46, TRIM67, TRIM9, TRPC5, TRPM3, TSC22D2, TSHR, TSHZ1, TSPAN12, TSPAN13, TSPAN4, TSPAN5, TSPAN7, TSPOAP1, TTBK1, TTC28, TTC39C, TTC9B, TTLL7, TTN, TUBA1A, TUBB2A, TUBB2B, TUBB3, TUBE1, TUNAR, TWIST1, TXN, TXNDC16, TYW1B, TYW3, UBAP1L, UBB, UBE2E3, UBE2QL1, UBE3A, UBTD2, UCHL1, UFL1, UGGT2, UNC13A, UNC13B, UNC45B, UNC5C, UNC79, UNC80, UNCX, UPP1, UPP2, URB1, USO1, USP25, UTP23, VAT1L, VAV3, VEGFA, VEPH1, VGF, VOPP1, VPS13B, VSNL1, VSTM2A, VSTM2B, VSTM2L, VWA8, VWC2, WARS1, WARS2, WASF1, WASF2, WDR17, WDR47, WIPI1, WNK2, WNK3, WRN, WWC1, WWOX, XBP1, XKR4, XKR6, XKR7, XPOT, YWHAH, ZBTB16, ZBTB25, ZBTB38, ZBTB8B, ZDHHC11B, ZEB1, ZEB2, ZFHX2, ZFHX4, ZFP30, ZFP37, ZFP69B, ZFP90, ZFR2, ZFX, ZIC1, ZNF106, ZNF124, ZNF250, ZNF318, ZNF33B, ZNF382, ZNF385B, ZNF423, ZNF428, ZNF439, ZNF483, ZNF536, ZNF540, ZNF583, ZNF589, ZNF608, ZNF618, ZNF675, ZNF69, ZNF700, ZNF711, ZNF730, ZNF783, ZNF793, ZNF804A, ZNF804B, ZNF821, ZNF827, ZNF883, ZNF891, ZPBP, ZSWIM5
